Paper: PMC10715489 (part 2 of 2)
Source: Rummagene, which extracts columns of genes from supplementary tables. Genes are given as human symbols even where the study used another organism, and not in the table's order.

Column: gutjnl-2022-327927supp019.xlsx-Psn1-Genes
Genes (1844): AAAS, AAGAB, AAMP, AAR2, AARS1, AARS2, AASS, AATF, ABCB7, ABCE1, ABHD14B, ABHD16A, ABRACL, ACAA1, ACAA2, ACAD11, ACAD8, ACADM, ACADSB, ACADVL, ACAT1, ACIN1, ACOT2, ACOT7, ACOT8, ACP2, ACSF2, ACSL5, ACTG1, ACTL6A, ACTR2, ACTR5, ACY1, ACYP2, ADAT2, ADD1, ADD2, ADD3, ADGRG6, ADIRF, ADK, ADPRS, ADSS2, AFG2B, AGA, AGFG2, AGL, AGPS, AGR2, AHCTF1, AHCY, AHNAK, AHSA1, AIP, AJUBA, AK2, AK4, AK6, AKAP12, AKAP17A, AKR1A1, AKR1B1, AKR1C2, AKR1C3, AKR7A2, ALCAM, ALDH4A1, ALDH5A1, ALDH6A1, ALDH7A1, ALDOC, ALG2, AMD1, AMDHD2, AMPD2, ANAPC1, ANKFY1, ANKMY2, ANKRD27, ANLN, ANO6, ANXA11, ANXA3, ANXA4, ANXA5, ANXA6, AP1B1, AP2A2, AP3B1, APEH, APEX1, APIP, APOL2, APOO, APP, ARCN1, ARFGAP2, ARFIP1, ARFIP2, ARFRP1, ARHGAP1, ARHGAP18, ARHGAP21, ARHGAP45, ARHGAP5, ARHGEF11, ARHGEF2, ARIH1, ARL6IP6, ARLN, ARMC8, ARMH3, ARPC1A, ARPIN-AP3S2, ASCC3, ASL, ASNS, ATAD3A, ATG3, ATG7, ATIC, ATL2, ATL3, ATOX1, ATP13A3, ATP1A1, ATP2B1, ATP2C1, ATP5IF1, ATP5ME, ATP5MF-PTCD1, ATP5MG, ATP5MJ, ATP5PD, ATP5PO, ATP6AP1, ATP6V1E1, ATPAF1, ATRN, ATRX, ATXN10, ATXN3, AUH, AURKA, AURKB, B2M, BAG1, BAG5, BAG6, BANP, BAX, BAZ1A, BAZ1B, BBX, BCAP31, BCCIP, BCKDHA, BCL10, BCLAF1, BCS1L, BET1, BET1L, BIN1, BIN3, BIRC6, BLMH, BLOC1S1, BLOC1S4, BOLA1, BOP1, BPHL, BRAP, BRD2, BST2, BTAF1, BUD31, C11orf68, C11orf98, C12orf57, C18orf21, C19orf33, C19orf53, C1orf35, C2CD2L, C3, C5orf22, CACNA2D1, CALB2, CALCOCO2, CALD1, CALM1, CALML3, CANX, CAP1, CAPN2, CAPNS1, CAPRIN1, CARD19, CARHSP1, CARS1, CASP1, CASP10, CASP4, CASP8, CAST, CAT, CAVIN2, CAVIN3, CBX5, CC2D1A, CCAR1, CCDC12, CCDC174, CCDC32, CCDC47, CCDC50, CCDC51, CCDC59, CCDC6, CCDC85C, CCL20, CCNB2, CCNK, CCS, CCT2, CCT7, CD109, CD2AP, CD46, CD47, CD55, CD59, CD99L2, CDA, CDC123, CDC16, CDC27, CDC34, CDC40, CDC42BPB, CDC50A, CDCA8, CDCP1, CDH6, CDK17, CDK5, CDK5RAP2, CDK6, CDV3, CDYL, CEBPB, CELF1, CENPC, CENPM, CEP350, CEP43, CFAP20, CFL2, CGGBP1, CHAF1B, CHCHD2, CHCHD4, CHD1, CHD3, CHD8, CHERP, CHID1, CHL1, CHLSN, CHMP1A, CHMP2A, CHMP3, CHMP6, CHORDC1, CIAO1, CIAO2B, CISD1, CKAP4, CKS1B, CLASP1, CLASP2, CLIC5, CLNS1A, CLUH, CMBL, CMSS1, CNBP, CNN3, CNOT1, CNOT4, CNPY2, CNPY3, CNRIP1, COA7, COG6, COIL, COL6A1, COMMD3, COMTD1, COPA, COPB1, COPG1, COPG2, COPRS, COPS7A, COPS8, COPZ1, COQ7, CORO1B, CORO7-PAM16, COTL1, COX11, COX5B, COX7A2, COX7C, COXFA4L3, CPNE1, CPOX, CPPED1, CPSF2, CPSF7, CPT1A, CPT2, CPVL, CRAT, CREG1, CRIP2, CRK, CS, CSDE1, CSE1L, CSF1, CSNK2A1, CSRP1, CSTB, CSTF1, CSTF2T, CSTF3, CTBP1, CTCF, CTNNBL1, CTNND1, CTPS2, CTSB, CTSC, CTSD, CTSL, CTSS, CTSZ, CTTN, CTU1, CTU2, CUL2, CUL3, CUTA, CYB5A, CYB5R1, CYCS, CZIB, DAGLA, DAGLB, DAP, DARS1, DBR1, DCAF12, DCPH1, DCTN1, DCUN1D5, DCXR, DDA1, DDAH2, DDX10, DDX17, DDX19B, DDX21, DDX24, DDX27, DDX46, DDX47, DDX5, DDX52, DDX54, DDX55, DECR1, DEGS1, DERA, DESI1, DGKE, DGLUCY, DHFR, DHPS, DHRS9, DHX15, DHX30, DHX38, DIMT1, DKC1, DLAT, DLG5, DLGAP5, DMXL2, DNAJA1, DNAJA2, DNAJA3, DNAJB6, DNAJC13, DNAJC15, DNASE2, DNM1, DNM1L, DNM2, DNMT1, DNPEP, DNPH1, DNTTIP2, DOCK4, DPF2, DPH6, DPM1, DPYSL2, DPYSL3, DR1, DTX3L, DUS3L, DUSP12, DVL1, DYNC1LI1, EARS2, EBNA1BP2, ECD, ECI1, ECSIT, ECT2, EEA1, EEF1A1, EEF1D, EEF1E1, EFHD2, EHD4, EHMT1, EIF1, EIF1AD, EIF1AX, EIF2AK4, EIF2B5, EIF2S1, EIF2S2, EIF2S3, EIF3A, EIF3B, EIF3E, EIF3F, EIF3H, EIF3J, EIF4A3, EIF4E2, EIF4EBP1, EIF4G1, EIF4G2, EIF5, EIPR1, ELAC2, ELMO2, ELOF1, ELP1, EMC3, EML4, ENOPH1, EPB41L1, EPDR1, EPHA4, EPHX1, EPM2AIP1, EPS15, EPS15L1, EPS8, EPS8L2, ERAL1, ERAP1, ERAP2, ERCC3, ERCC6, ERCC8, EREG, ERGIC2, ERI1, ERI3, ERLIN2, ERP29, ERP44, ERRFI1, ESF1, ESYT1, ESYT2, ETF1, ETFB, ETHE1, EXO1, EXOC4, EXOC5, EXOG, EXOSC1, EXOSC5, EXOSC8, EXOSC9, EYA3, EZR, FABP5, FADS1, FAHD1, FAHD2A, FAM114A1, FAM114A2, FAM162A, FAM32A, FAM91A1, FANCD2, FAR1, FASN, FASTKD1, FASTKD2, FBXO2, FBXO28, FBXO38, FCF1, FDXR, FHL1, FHL2, FHL3, FHOD1, FKBP10, FKBP14, FKBP1A, FKBP4, FKBP5, FKBP9, FLAD1, FLNA, FLNB, FLOT1, FMNL2, FN1, FN3KRP, FNBP1L, FNDC3B, FOSL1, FOXC1, FPGS, FRA10AC1, FRG1, FSCN1, FUS, FUT8, FYTTD1, G3BP2, G6PD, GAA, GALE, GALNT2, GAMT, GANAB, GAPDH, GAR1, GARS1, GART, GATA4, GATD1, GBA3, GBP1, GBP2, GBP4, GCAT, GCLM, GCN1, GCSH, GEMIN5, GEMIN6, GFPT1, GGH, GHDC, GIGYF1, GIPC1, GIT1, GK, GLB1, GLG1, GLRX, GLRX3, GLS, GMFB, GMPR2, GNAI2, GNB1, GNG2, GNL1, GNL2, GNL3, GNL3L, GNS, GOLT1B, GON7, GOPC, GOSR2, GPATCH4, GPC1, GPD2, GPHN, GPHRA, GPSM1, GPT2, GPX1, GPX4, GRIPAP1, GRN, GRPEL1, GRPEL2, GRSF1, GSDMD, GSN, GSPT1, GSR, GSS, GSTK1, GSTM1, GSTM3, GSTP1, GSTT2, GSTZ1, GTF2A2, GTF2E2, GTF2F2, GTF2H3, GTF3C5, GTPBP1, GTPBP3, GTPBP4, GTPBP8, GTSE1, GUK1, GYG1, GYS1, H3-3B, H3-7, HADHA, HARS1, HAS1, HAUS3, HAX1, HBS1L, HDHD5, HEATR1, HEBP2, HELLS, HELZ, HELZ2, HIBADH, HIBCH, HINT2, HIRIP3, HK2, HLA-A, HLA-B, HLA-C, HLTF, HMGA2, HMGB3, HMGCL, HNRNPA2B1, HNRNPA3, HNRNPAB, HNRNPDL, HNRNPF, HNRNPH2, HNRNPL, HNRNPLL, HNRNPUL2, HOMER1, HP1BP3, HPCAL1, HPS3, HS1BP3, HSD17B4, HSDL2, HSP90AA1, HSP90AB1, HSP90B1, HSPA14, HSPA1B, HSPA1L, HSPA5, HSPA8, HSPH1, HTATIP2, HTRA1, HTRA2, HUS1, HUWE1, HYOU1, IAH1, IARS2, IBA57, IBTK, ICAM1, ID3, IDH1, IDH2, IDH3A, IDH3B, IDH3G, IDI1, IDO1, IFI16, IFI35, IFIT1, IFIT2, IFIT3, IFITM1, IFRD1, IFRD2, IGBP1, IGF2, IGF2BP3, IKBIP, IL18, IL18R1, IL1A, IL1B, IL21, IL33R, ILF2, ILF3, ILK, IMP3, IMPDH1, INF2, INIP, INTS1, INTS12, INTS13, INTS14, INTS7, IQGAP2, IQGAP3, IRF2, IRF2BP1, IRF2BPL, ISG15, ISG20, ISOC2, ISY1, ISYNA1, ITGA2, ITGA3, ITGA6, ITGB1, ITGB5, IVNS1ABP, JAG1, JUN, KARS1, KATNB1, KBTBD11, KDM2A, KDM4B, KDM5A, KDSR, KHDC4, KIAA1143, KIAA1217, KIF16B, KIF1C, KIF20B, KIF22, KIF23, KIF2A, KIF2C, KIF4A, KIFC1, KIN, KLC4, KLF16, KLHL7, KMT2D, KNOP1, KNSTRN, KNTC1, KPNA2, KPNA6, KRAS, KRR1, KRT13, KRT18, KRT86, KSR1, KYAT3, L1CAM, L3MBTL3, LACTB, LAMA5, LAMB3, LAMC1, LAMTOR3, LANCL1, LANCL2, LARP7, LBR, LCMT1, LCN2, LDLR, LEO1, LETM1, LGALS3, LIG1, LIMS1, LIN37, LIPA, LLGL1, LLPH, LMNA, LMNB1, LMNB2, LOC102723996, LONP2, LPP, LPXN, LRIF1, LRRC20, LRRC40, LRRFIP2, LRSAM1, LSM1, LSM3, LSM5, LTN1, LTV1, LUC7L2, LUC7L3, LUZP1, LYAR, LYPLA1, LYPLAL1, LZTFL1, MACF1, MACROD1, MAEA, MAFF, MAGED2, MAGT1, MAK16, MAML1, MAN2B1, MANF, MAP1B, MAP1S, MAP2K1, MAP2K2, MAP3K4, MAP4, MAP4K4, MAPK1IP1L, MAPKAP1, MARCKS, MARK3, MARS1, MAT2B, MATR3, MAVS, MAX, MBD2, MCCC2, MCFD2, MCMBP, MDC1, MED22, MED6, MELTF, MESD, METAP2, METTL17, METTL2B, METTL5, MGA, MGAT2, MGST1, MIA3, MIER1, MINPP1, MIPEP, MIX23, MKI67, MKRN2, MLKL, MLLT11, MLPH, MLST8, MMP1, MMS19, MNAT1, MNT, MOCOS, MOCS3, MOGS, MORC2, MORF4L1, MOV10, MPHOSPH10, MPI, MPRIP, MRC2, MRE11, MRFAP1, MRI1, MRPL1, MRPL10, MRPL11, MRPL13, MRPL2, MRPL20, MRPL22, MRPL23, MRPL33, MRPL37, MRPL38, MRPL43, MRPL45, MRPL48, MRPL58, MRPS11, MRPS15, MRPS18C, MRPS2, MRPS21, MRPS23, MRPS24, MRPS27, MRPS28, MRPS31, MRPS34, MRPS35, MRPS5, MRTO4, MSRB2, MSRB3, MT-ATP8, MT-CO2, MT1A, MT1E, MT1X, MT2A, MTA1, MTCH2, MTG2, MTHFD1, MTHFD1L, MTHFD2, MTHFS, MTIF2, MTLN, MTREX, MTX3, MUC5AC, MVB12A, MVP, MYBBP1A, MYD88, MYDGF, MYG1, MYH9, MYL12A, MYL6B, MYO18A, MYO1B, MYO1E, NAA15, NAA50, NAGK, NAMPT, NANS, NAP1L4, NBDY, NBN, NCK1, NCLN, NCOA7, NCOR2, NCSTN, NDRG1, NDUFA1, NDUFA11, NDUFA12, NDUFA13, NDUFA2, NDUFA6, NDUFA7, NDUFB10, NDUFB3, NDUFB4, NDUFB5, NDUFB7, NDUFB9, NDUFS1, NDUFS2, NDUFS4, NDUFS5, NDUFV1, NDUFV2, NECTIN3, NELFA, NENF, NET1, NFIX, NFKB2, NFKBIB, NFXL1, NGDN, NHS, NIP7, NISCH, NIT1, NIT2, NKIRAS2, NKRF, NLE1, NME2, NME3, NMI, NMRAL1, NNMT, NNT, NOA1, NOB1, NOC2L, NOC4L, NOL3, NOL7, NOL8, NOLC1, NONO, NOP16, NOP53, NOP56, NOPCHAP1, NOS1AP, NOTCH1, NPEPL1, NPEPPS, NPM1, NPTN, NRAS, NRDC, NSA2, NSD2, NSF, NSFL1C, NSRP1, NSUN4, NSUN5, NT5C, NT5C3A, NT5DC2, NT5E, NTPCR, NUBP1, NUBP2, NUBPL, NUCKS1, NUCLEOLIN, NUDCD3, NUDT2, NUDT9, NUP210, NUP37, NUP43, NUP93, NUSAP1, NXF1, NXN, NXT2, OAS3, OAT, OGFOD1, OGFOD2, ORC5, ORC6, OSBP, OSBPL9, OSGEP, OSTF1, OTUB1, OXSM, OXSR1, P4HA1, P4HA2, PABPC1, PABPC4, PACSIN2, PAF1, PAFAH1B1, PAFAH1B2, PAFAH1B3, PAIP1, PAK2, PALM, PALM2AKAP2, PANK4, PAPOLG, PARD6B, PARN, PARP2, PATL1, PBRM1, PBXIP1, PC, PCBD2, PCF11, PCIF1, PCK2, PCLAF, PCNA, PCNP, PCTP, PCYOX1, PDCD2, PDCD2L, PDCD4, PDCD5, PDCD6IP, PDE12, PDE6D, PDHA1, PDHB, PDIA3, PDIA4, PDK1, PDLIM4, PDLIM5, PDP1, PDPR, PDSS2, PEF1, PET100, PEX11B, PFDN2, PFDN4, PFKM, PGGT1B, PGK1, PGM1, PGM2, PGM2L1, PGM5, PHB1, PHC2, PHF6, PHGDH, PI4K2A, PIGBOS1, PIK3R1, PIMREG, PIN1, PIP5K1A, PKM, PLAU, PLBD1, PLBD2, PLCH1, PLEC, PLIN3, PLOD1, PLOD2, PLS1, PLS3, PLXNA1, PLXNB2, PLXND1, PML, PMS1, PNP, PNPLA2, PNPLA6, PNPO, POC5, PODXL, POGLUT2, POLA1, POLB, POLD3, POLD4, POLDIP3, POLE, POLE3, POLE4, POLG2, POLR1A, POLR1D, POLR1H, POLR2A, POLR2C, POLR2G, POLR2M, POLR3G, POR, PPA1, PPA2, PPAN-P2RY11, PPCS, PPFIA1, PPIB, PPID, PPIH, PPIL2, PPIL3, PPM1G, PPME1, PPP1CA, PPP1R21, PPP1R7, PPP2R2A, PPP3CA, PPP4C, PPP4R3A, PPP4R3B, PPP5C, PPP6R3, PQBP1, PRAF2, PRC1, PRDX2, PRDX3, PRDX4, PRDX5, PREPL, PREX1, PRIM1, PRIM2, PRKCA, PRKCSH, PRKRA, PRMT3, PROCR, PROS1, PRPF38B, PRPF4, PRPF6, PRPF8, PRRC2C, PSAP, PSAT1, PSMA1, PSMA6, PSMA7, PSMB10, PSMB3, PSMB5, PSMB8, PSMB9, PSMC1, PSMC3, PSMC4, PSMD4, PSMD5, PSME1, PSME2, PSME3, PSME4, PSMF1, PSMG1, PTGES2, PTGES3, PTGR1, PTK2, PTRH1, PTRHD1, PTTG1, PUF60, PVR, PXK, PXN, PYM1, QDPR, QNG1, QRSL1, QTRT1, RAB14, RAB1B, RAB21, RAB34, RAB35, RAB4B, RAB5B, RAB5IF, RABAC1, RABGGTB, RAC2, RACGAP1, RACK1, RAD18, RAD23A, RAD23B, RAE1, RAF1, RALGAPB, RANBP2, RANBP3, RANBP6, RAP1A, RARS1, RASA1, RASAL2, RAVER1, RBBP5, RBBP6, RBBP9, RBFA, RBM14, RBM15B, RBM26, RBM28, RBM39, RBM41, RBM4B, RBM5, RBM6, RBM7, RBM8A, RBMX, RBPJ, RCC1, RCC2, RCN2, RDH13, RECQL, REL, REPS1, RFC3, RFX5, RHOC, RIC8A, RIDA, RIF1, RIGI, RIN1, RIN3, RIOK2, RIOK3, RIOX2, RIPK1, RLIG1, RMDN1, RMDN3, RMND5A, RNASEH1, RNASET2, RNF113A, RNF114, RNF13, RNF149, RNF213, RNF214, RNF25, RNF31, RNPEP, RNPS1, RO60, ROCK2, RP2, RPA1, RPA3, RPAP1, RPE, RPF1, RPIA, RPL11, RPL14, RPL15, RPL17, RPL18, RPL19, RPL21, RPL22, RPL26L1, RPL27A, RPL3, RPL32, RPL34, RPL38, RPL5, RPL7, RPL9, RPLP2, RPN1, RPN2, RPP21, RPP25, RPP38, RPS12, RPS13, RPS17, RPS21, RPS27, RPS3, RPS3A, RPS4Y1, RPS8, RPS9, RPTOR, RPUSD3, RRAGB, RRAS2, RRBP1, RRM1, RRP1, RRP12, RRP15, RRP36, RRP9, RSBN1, RSF1, RSL1D1, RSL24D1, RTKN, RUFY1, RUVBL1, RUVBL2, S100A11, S100A16, S100A4, S100A6, SACM1L, SAMHD1, SAP130, SAP18, SAR1A, SART1, SBNO1, SCAF11, SCAMP1, SCARB2, SCARF2, SCCPDH, SCFD1, SCP2, SCRN1, SDAD1, SDCBP, SDF2L1, SDHA, SDSL, SEC11A, SEC14L1, SEC23B, SEC23IP, SEC24D, SEC63, SEH1L, SEL1L, SELENON, SEPTIN11, SEPTIN6, SEPTIN7, SEPTIN8, SERPINB6, SERPINC1, SERPINE1, SETD1A, SETD2, SETD7, SF3A2, SF3A3, SF3B1, SFN, SFXN1, SFXN3, SGF29, SGSH, SH2D4A, SH3BGRL3, SH3GL1, SH3GLB1, SH3KBP1, SHCBP1, SHKBP1, SHMT1, SHMT2, SIX4, SKIC3, SKIC8, SLC12A9, SLC19A1, SLC1A5, SLC25A12, SLC25A13, SLC25A15, SLC25A20, SLC25A22, SLC35A4, SLC3A2, SLC44A1, SLCO4A1, SLIRP, SMAD1, SMAD3, SMAP2, SMARCA5, SMARCD1, SMG5, SMG7, SMNDC1, SMYD3, SMYD5, SNRNP40, SNTB1, SNU13, SNX27, SNX6, SOAT1, SOD1, SP110, SPAG5, SPAG7, SPART, SPATA20, SPATS2L, SPEN, SPOP, SPPL2A, SPRYD7, SPTAN1, SPTBN1, SQOR, SREK1IP1, SRFBP1, SRGN, SRP14, SRP19, SRP72, SRPK1, SRPK2, SRPRA, SRRM1, SRSF1, SRSF10, SRSF6, SRSF7, SRXN1, SSR1, STAG2, STAMBP, STAMBPL1, STARD7, STAT1, STAT2, STAT3, STAU1, STIM1, STK10, STK39, STMN1, STRAP, STX10, STX18, STX5, STXBP2, STXBP3, SUCLG1, SUCLG2, SULF2, SUMF2, SUMO2, SUN2, SUPT5H, SUPT7L, SUZ12, SYNJ2, SYNJ2BP-COX16, TAB3, TAF1, TAF6, TAF9, TAF9B, TAGLN2, TAMM41, TAOK1, TAOK3, TAP1, TAPBP, TARS1, TARS2, TATDN3, TAX1BP3, TBC1D10B, TBC1D13, TBC1D4, TBC1D5, TBL3, TCP1, TDRD7, TEAD4, TENT4B, TERF2, TGM2, TGOLN2, THEM4, THEM6, THOC2, THOP1, THUMPD1, THYN1, TIAL1, TIMCC, TIMM10B, TIMM23, TIMM44, TIMM8B, TIMMDC1, TIMP1, TIPIN, TJAP1, TJP2, TK1, TLE3, TLN1, TM9SF3, TMA16, TMCO1, TMED3, TMED4, TMED5, TMEM109, TMEM131, TMEM192, TMEM205, TMEM223, TMEM258, TMEM87A, TMEM87B, TMOD3, TMPO, TMSB10, TMUB1, TMX4, TNFAIP2, TNIP1, TNRC6A, TOLLIP, TOMM34, TOP1, TOP2A, TOR1AIP1, TP53BP1, TP53I3, TPBG, TPD52, TPD52L2, TPI1, TPM1, TPM3, TPM4, TPP2, TPRKB, TPRN, TPT1, TPX2, TRAFD1, TRAP1, TRAPPC13, TRIM21, TRIM25, TRIM32, TRIM33, TRIM47, TRIM56, TRIP12, TRIP4, TRIP6, TRMT10C, TRMT11, TRMT1L, TRMT6, TRMT61A, TSC22D1, TSC22D2, TSEN54, TSG101, TSLIG3B, TSPO, TSPYL1, TSR1, TSR3, TTC5, TTI1, TUBA1C, TUBA4A, TUBB4B, TUBB8, TUFM, TWF2, TWSG1, TXN, TXNDC5, TXNDC9, TXNIP, TXNL4B, TYMP, TYMS, TYSND1, UAP1, UAP1L1, UBA1, UBAP2L, UBE2D1, UBE2F, UBE2L6, UBE2M, UBE2R2, UBE2S, UBE2V1, UBL4A, UBL5, UBQLN1, UBR3, UBTF, UCHL5, UCK2, UCKL1, UFD1, UFM1, UGGT1, UGP2, UGT2B15, UHRF1, UHRF2, UMPS, UNC119B, UNG, UPF2, UPP1, UQCC2, UQCC6, UQCRB, UQCRC1, UQCRC2, UQCRFS1, UQCRQ, URB1, USE1, USP1, USP19, USP24, USP33, USP34, USP36, USP5, USP9X, UTP14A, UTP15, UTP18, UTP20, UTP23, UTP25, UTP4, UTP6, VAMP5, VAPB, VARS2, VAT1, VAV2, VCAM1, VCAN, VCPIP1, VIM, VPS13C, VPS18, VPS26A, VPS33B, VPS35, VPS36, VPS37B, VRK1, VRK2, WARS1, WASHC2C, WASHC3, WBP11, WDFY1, WDR1, WDR12, WDR13, WDR17, WDR18, WDR3, WDR4, WDR43, WDR48, WDR74, WDR77, WDR87, WIPF1, WIPI2, WNK1, WRN, WWP2, XPNPEP1, XPNPEP3, XPO5, XRCC4, XRN1, XYLB, YARS1, YARS2, YBX1, YBX3, YIF1A, YRDC, YTHDC1, YTHDF1, YTHDF2, ZBTB33, ZC3H11A, ZC3H13, ZC3H15, ZC3H7A, ZC3H8, ZC3HAV1L, ZC3HC1, ZCCHC24, ZDHHC3, ZFAND6, ZFP36L2, ZFR, ZFYVE19, ZGPAT, ZMPSTE24, ZNF207, ZNF384, ZNF385A, ZNF415, ZNF512B, ZNF579, ZNF622, ZNF638, ZNHIT2, ZRANB2, ZWINT

Column: gutjnl-2022-327927supp019.xlsx-TKCC10-Genes
Genes (540): AACS, AARS1, ABCC3, ABCF3, ABHD12, ABHD16A, ACOT9, ACP1, ACTN1, ADAT1, ADNP, ADPGK, AGO3, AGPAT1, AGPAT3, ALDH16A1, ALDH1A1, ALDH2, ALDH7A1, ALYREF, ANAPC2, ANGEL2, ANKRD22, ANXA11, ANXA8L1, AP1G1, API5, APOL2, APOL3, ARF4, ARF6, ARHGAP10, ARL1, ARL6IP1, ARPC1B, ARPC2, ASNS, ATAD1, ATG4B, ATIC, ATP5F1A, ATP5PF, ATP6AP1, ATP6V0D1, ATP6V1D, ATXN7L3B, BAX, BCAR3, BET1, BLTP3A, BRD2, BRD4, BST2, C17orf75, C19orf25, C1QBP, C8orf33, CAD, CALM1, CANX, CAPNS1, CBFB, CBR1, CBX3, CCDC134, CCM2, CCNL2, CD151, CD2AP, CD63, CD74, CDC20, CDK5RAP2, CDK5RAP3, CDKAL1, CDV3, CENPH, CENPV, CEP250, CFL1, CHM, CHMP4A, CHMP5, CHPF2, CHTOP, CIRSR, CKB, CLIC1, CLTB, CMAS, CNBP, CNN3, CNPY3, COA4, COLGALT1, COMMD9, COX5A, COX6A1, CRTAP, CTSA, DAPK3, DARS1, DBR1, DCTN2, DDIT4, DDOST, DDX24, DEK, DENND4C, DENR, DHX35, DLG1, DNAJC17, DNAJC9, DNLZ, DPP3, DPY19L1, DRG1, DSTN, DUT, DYNLL2, ECI1, EEA1, EEF1A1, EEF1AKMT4, EEF1G, EFHD2, EGFR, EIF1AD, EIF1B, EIF2A, EIF2B2, EIF3C, EIF4A3, EMC2, ENAH, ENO2, EPS8, ERCC2, ERCC6L, ERF, ERLIN1, ERLIN2, ERP44, ESRP1, ETF1, EVPL, EXOSC8, EXOSC9, FAM241A, FAM3C, FAM50A, FBXO28, FHL2, FKBP3, FKBP5, FLNA, FLNB, FLNC, FOXJ3, FTH1, FTL, FUBP1, FXN, FXYD3, GABARAPL1, GALNS, GANAB, GAR1, GATAD2A, GBP1, GBP2, GBP3, GBP4, GCHFR, GEMIN2, GFM1, GFPT1, GINS4, GNS, GPN3, GTF2H4, GTSE1, H1-10, H2AZ2, HADHA, HAS1, HAUS6, HCFC1, HCRTR1, HDGF, HEATR5B, HEXB, HINT1, HLA-A, HLA-B, HLA-C, HMGCS1, HMGN1, HNRNPA2B1, HNRNPD, HNRNPDL, HNRNPK, HNRNPLL, HNRNPU, HS2ST1, HSPA1B, ICAM1, IFIT3, IFITM3, ILF3, IMPDH2, INCENP, INPP1, IRAK1, IRAK4, IRF2BP2, IRF9, ITGA2, ITGB2, ITGB5, ITPA, JADE1, KANK2, KAT7, KHDC4, KIF14, KIF20A, KIF4A, KMT2A, KMT2D, KNL1, L3MBTL3, LAMP1, LANCL2, LIG4, LLGL2, LMNA, LMNB2, LMO7, LOXL2, LPCAT4, LRRC47, LRRC59, LSM7, LYPLA2, LYPLAL1, MACROH2A2, MAEA, MAGOHB, MAPK1, MAPK8, MARCHF5, MASTL, MB, MCM4, MCTS1, MDH1, MECR, MED18, MED20, MED24, MEST, MFN1, MGA, MGST3, MIA2, MIDEAS, MIF4GD, MKRN1, MOGS, MRE11, MRM1, MRPL1, MRPL14, MRPL19, MRPS15, MRPS16, MRPS28, MTCH2, MTFP1, MTIF2, MTMR6, MVB12A, MYBBP1A, MYH10, MYH14, MYO5C, NAA10, NAA25, NAA38, NAF1, NAGA, NAP1L4, NCCRP1, NCEH1, NCS1, NDC1, NDUFB3, NDUFB7, NDUFB9, NDUFC2, NDUFS6, NELFA, NELFE, NENF, NFRKB, NFU1, NHEJ1, NIP7, NKIRAS2, NLRP2, NNMT, NOA1, NOMO2, NOP53, NQO2, NR2C2AP, NRF1, NSMCE1, NUBP1, NUDC, NUDCD1, NUDCD2, NUMB, NUP153, NUP35, NUP88, NUP93, NXT2, OAS1, OAT, OCIAD1, OSBP, OSMR, PABPC1, PABPC4, PAFAH1B3, PARP2, PARP4, PARP9, PARVA, PBXIP1, PCBP1, PCGF5, PCK2, PCYOX1L, PDCD10, PDCD6, PDCD6IP, PDP1, PEX13, PFDN1, PGM3, PGRMC1, PHF3, PIP4K2C, PKP2, PKP4, PLAUR, PLCB3, PLD3, PLP2, PLS1, PM20D2, PMS2, POLD1, POLD3, POLR1C, PPIL1, PPP3R1, PPP5C, PRAF2, PRDX5, PRDX6, PRKAB1, PRKCI, PSAP, PSAT1, PSIP1, PSMA1, PSMA3, PSMA4, PSMB6, PSMB8, PSMC2, PSMD8, PSME2, PSMG3, PTBP1, PTK2, PTMA, PTPRK, RAB11B, RAB3D, RAB43, RAD50, RALGAPA1, RAP1A, RBM14, RBM25, RBM26, RBM7, RBM8A, RCL1, REL, RHEB, RHOG, RIOX1, RNASEL, RNF2, RNF213, ROCK1, RPA3, RPL10, RPL10A, RPL17, RPL28, RPL30, RPL35, RPL36AL, RPL9, RPS10, RPS16, RPS20, RPS27, RTN4, RUVBL2, S100A6, SBF1, SCCPDH, SCRIB, SDHA, SEC14L2, SEC62, SEC63, SEL1L, SELENBP1, SERBP1, SERPINB6, SERPINB8, SETD7, SF3A3, SKIC3, SLC11A2, SLC12A7, SLC16A3, SLC23A2, SLC25A11, SLC25A13, SLC26A2, SLC44A1, SLC5A6, SMARCB1, SMU1, SNX5, SOAT1, SPG21, SPR, SRI, SRSF1, SRSF7, SSBP3, SSH3, SSR4, STAT1, STT3B, STUB1, STX8, SUCLG2, SUGT1, SYPL1, SZRD1, TAP2, TAPBP, TARDBP, TATDN1, TBCA, TCF20, TEP1, TFDP1, TIMM50, TMA16, TMED2, TMED4, TMEM109, TMEM245, TMPO, TMSB4X, TMUB1, TMX1, TNFRSF6B, TNRC6A, TOMM34, TOMM5, TOR1AIP1, TPD52L2, TPP1, TPRN, TRIM11, TRIM29, TRMT5, TRMU, TSC22D1, TSTD1, TTC9C, TXN, TXNRD2, UBA3, UBE2K, UBQLN1, UBR7, UHRF2, UMAD1, UQCRFS1, URI1, URM1, UROD, USP32, VAV1, VBP1, VDAC1, VMP1, VPS41, VPS50, WASHC3, WBP2, WDR70, WDR83, XPO4, ZBED1, ZC3H7A, ZC3H8, ZER1, ZNF280C, ZNF385A, ZNF706, ZNF830, ZWINT, ZYG11B

Column: gutjnl-2022-327927supp019.xlsx-TKCC26-Genes
Genes (285): ABI2, ACAA2, ACP2, ACSL4, ACSS2, ACTN1, ACY1, ADCY9, AHCYL1, AK1, ALDH1L1, ALG13, ALKBH5, ALPP, ANO10, ANXA2, AP2M1, APOBEC3D, APOBEC3G, ARAP3, ARF4, ARHGAP18, ARL1, ARL8B, ARMH3, ARPC4-TTLL3, ATIC, ATP5F1B, ATP6V1B1, ATP6V1B2, ATR, AURKAIP1, BARD1, BCLAF1, BOLA2, BOLA3, BPTF, BRD7, BUB1, CA14, CALCOCO2, CALR, CAMK2D, CAP1, CAPN1, CDC23, CDH1, CDK1, CHAMP1, CHMP4A, CMTM6, CNOT7, COMMD9, COPE, COPS2, COQ7, COX5A, COX5B, CS, CSF3, CYC1, CYP51A1, D2HGDH, DAGLB, DCTN2, DCTPP1, DCXR, DDX17, DDX18, DDX31, DDX56, DDX60, DHX9, DNAJB1, DNAJC17, DNPEP, DPH1, DPH2, DPM1, DRG2, DTD1, DUS2, EBNA1BP2, EFHD2, EFTUD2, EIF2AK4, EIF3D, EIF4A2, EIF6, ELP2, EMC6, EPB41L1, ERAP1, ERBIN, FAH, FKBP3, FOXO3, FUS, GBP1, GBP4, GDI1, GET4, GGA3, GNPAT, GON7, GPALPP1, GPS1, GPSM1, GSN, GSTCD, H1-4, HADHA, HDAC4, HEATR5B, HLA-A, HLA-C, HLA-DRA, HMGA1, HNRNPA0, HNRNPA1, HNRNPD, HNRNPH1, HOOK2, HS3ST1, HSD17B10, HTRA2, IDH1, IFI30, IFIT1, IFITM1, IGF2, IGF2R, IKBKG, ING1, INPP5F, INTS7, IPO9, IRF9, ISG20, JUP, KRT5, KSR1, KYAT1, LAMP2, LARP1, LDAH, LEO1, LGALS3BP, LLGL1, LMNA, LRPAP1, LSM6, LYPLA2, M6PR, MAF1, MAP3K20, MED11, MIMS1, MLEC, MLF2, MMS19, MPHOSPH8, MRPL15, MRPL21, MRPS26, MUC1, MYDGF, NCOA2, NCOR1, NDUFAB1, NDUFB3, NHSL1, NOP9, NTHL1, PABPC1, PABPC4, PAK2, PAPSS1, PCBP2, PDCD2L, PDCD6, PDLIM1, PDP1, PFDN1, PFDN6, PFKL, PHB1, PLPBP, PLS3, POGLUT3, POLR3D, POP4, PPIB, PPOX, PPP1R10, PRKRA, PRMT9, PRORP, PSMA4, PSMB10, PSMB9, PSMD1, PSMD3, PSME2, PSMG4, PTK2, PTP4A1, RAB28, RABL3, RAMAC, RCC2, RCN2, REXO2, RFC3, RIMOC1, RIOK2, RMND5A, RPAIN, RPL11, RPL13A, RPL19, RPL23, RPL29, RPL32, RPL36A, RPL4, RPL7A, RPL8, RPP38, RPS10, RPS14, RPS17, RPS2, RPS26, RPS4Y1, RPS6, RTKN, SAMD9, SAMD9L, SARS2, SCP2, SDHAF4, SEC31B, SEL1L, SERPINA1, SERPINB2, SIRT6, SLC25A11, SLC25A24, SLC35F6, SLC9A1, SPINT2, SRSF8, SUGT1, TARBP2, TBCA, TCEA1, TCERG1, TDRKH, TKFC, TKT, TMCC3, TMED2, TMEM168, TMEM223, TOMM22, TRAP1, TRIM21, TRIM32, TSPAN1, TTC9, UBE2C, UBE2D3, UBE2L6, UBE2Z, USP15, USP3, VCP, WARS1, WDR36, WDR82, ZNF428, ZNF574, ZNF593, ZNRD2
